Paper: PMC4049367
Source: Rummagene, which extracts columns of genes from supplementary tables. Genes are given as human symbols even where the study used another organism, and not in the table's order.

Column: mgg30002-0261-SD1.docx-4-Gene_Symbol
Caption: Demographics and phenotypes for dystonia and control subjects are presented in Table 1 and **Table S1**
Genes (20): BHMT, PSD, ATP2B4, AGT, TAC3, LAIR2, KCP, TGFBR2, DGKD, BANK1, LTC4S, MAGEA6, SPATA19, ARHGEF26, CEP192, ROBO2, PPARGC1A, MMP9, SLC2A9, HTN3

Column: mgg30002-0261-SD1.docx-5-Gene_Symbol
Caption: Demographics and phenotypes for dystonia and control subjects are presented in Table 1 and **Table S1**
Genes (24): ZNF683, OR12D3, ZNF33A, CUBN, MTCL1, OPALIN, TCF21, BRSK1, MAFG, SH3BGRL, ATAD5, ASZ1, KCND3, THRSP, XAGE2, DNAI4, LCE6A, SCIN, SIGMAR1, SDS, DIDO1, SNCA, ACOT7, SHF

Column: mgg30002-0261-SD1.docx-6-Gene_Symbol
Caption: Demographics and phenotypes for dystonia and control subjects are presented in Table 1 and **Table S1**
Genes (24): SLC16A4, CLPS, LRRC66, SPANXB1, CR1, KNDC1, TOGARAM2, LPA, RP1, TSPAN6, CCDC178, DDO, C5AR2, DBNDD2, PCDH11X, SLC35F3, LIFR, OR51G1, MOCS1, MRC1, FAM90A17, DNAH8, KDM5A, GBA2

Column: mgg30002-0261-SD1.docx-7-Gene_Symbol
Caption: Demographics and phenotypes for dystonia and control subjects are presented in Table 1 and **Table S1**
Genes (23): ATXN1L, CRYBG3, AKR7L, MYOF, CXCL6, BRWD1, P2RY6, CTBP2, SNX21, CCDC177, SLCO1A2, TELO2, CILP, HBD, KCNJ6, GABRA5, TM4SF19, ZNF107, H4C4, OSGIN1, TENT5D, CPA2, CFAP68

Column: mgg30002-0261-SD1.docx-8-Gene_Symbol
Caption: Demographics and phenotypes for dystonia and control subjects are presented in Table 1 and **Table S1**
Genes (21): PLXDC1, SULT1E1, ADAMTSL3, NUPR1, KPLCE, DEFA5, ENTPD3, HDX, SFTPB, MGAT5, ARRDC1, MAP1B, SLC13A3, FREM2, HPS4, N4BP1, RGS12, CREB1, GK2, TAS2R14, CAPN10

Column: mgg30002-0261-SD1.docx-9-Gene_Symbol
Caption: Demographics and phenotypes for dystonia and control subjects are presented in Table 1 and **Table S1**
Genes (23): PPP1R3B, C10orf53, NHERF4, RSPH4A, LCE3E, MYLK4, RBM3, C3, PRSS3, TMTC3, PYCR1, FAM181B, CCR2, PLCB2, CA12, SPTA1, FBXO9, CAV3, IGFL1, C5orf46, GATA6, FCRL1, MYH4

Column: mgg30002-0261-SD1.docx-9-FCRL1
Caption: Demographics and phenotypes for dystonia and control subjects are presented in Table 1 and **Table S1**
Genes (23): C3, PRSS3, C5orf46, NHERF4, C10orf53, SPTA1, TMTC3, DLX3, FAM181B, MYLK4, RBM3, FBXO9, MYH4, IGFL1, PPP1R3B, GATA6, CA12, LCE3E, PYCR1, CCR2, RSPH4A, PLCB2, CAV3

Column: mgg30002-0261-SD1.docx-11-Gene_Symbol
Caption: Demographics and phenotypes for dystonia and control subjects are presented in Table 1 and **Table S1**
Genes (7): ICAM5, ALX3, F7, VAV3, LRR1, LIF, PRAMEF4

Column: mgg30002-0261-SD1.docx-11-Fold_Change_FC_2_0_p_0_05_1
Caption: Demographics and phenotypes for dystonia and control subjects are presented in Table 1 and **Table S1**
Genes (6): LIF, LRR1, ALX3, ICAM5, F7, VAV3

Column: mgg30002-0261-SD1.docx-12-Gene_Symbol
Caption: Demographics and phenotypes for dystonia and control subjects are presented in Table 1 and **Table S1**
Genes (22): SIK1, OR4C3, ADAP2, TPRG1, FBXO4, VCL, ADGRV1, CD33, C1orf115, DGCR6, TFAP2A, CD163L1, SEPTIN4, PNMA8A, KCNJ4, XRN2, DZIP1, SLC25A41, PCDH1, JSRP1, EYA2, NMNAT3

Column: mgg30002-0261-SD1.docx-14-Gene_Symbol
Caption: Demographics and phenotypes for dystonia and control subjects are presented in Table 1 and **Table S1**
Genes (25): ZPBP2, SMR3A, MESP2, TAAR8, EYA2, RBL1, MICALL2, ZNF197, FNIP1, PLA2G2F, ZNF16, CHRNA10, TEKTIP1, BEGAIN, FUNDC2, CYP4B1, RGS22, FAM131C, BAIAP3, FOXP2, L3MBTL3, MRNIP, CYP2D7, MIXL1, MYRIP

Column: mgg30002-0261-SD1.docx-15-Gene_Symbol
Caption: Demographics and phenotypes for dystonia and control subjects are presented in Table 1 and **Table S1**
Genes (21): ZNG1A, BMF, UBE2NL, TES, THAP9, SLIT3, RAC1, SDR42E1, ZKSCAN8, THEM5, SYCP1, TMCO5A, KRT20, RAET1E, PSPH, MAPK8IP2, KLF3, SEMG2, FRYL, ACVRL1, VWA7

Column: mgg30002-0261-SD1.docx-16-Gene_Symbol
Caption: Demographics and phenotypes for dystonia and control subjects are presented in Table 1 and **Table S1**
Genes (24): NKAPL, TMPO, SLC16A1, GLIS3, ARMC8, BMP1, PRRX1, SLCO3A1, LFNG, SCRT1, PLAAT1, SPO11, KRTAP4-11, CDH17, GC, GRK3, TMCO2, FAM25C, DHODH, ECRG4, ACVR1B, CSMD3, DNAH17, NDST4

Column: mgg30002-0261-SD1.docx-17-Gene_Symbol
Caption: Demographics and phenotypes for dystonia and control subjects are presented in Table 1 and **Table S1**
Genes (18): DRC7, MYO19, FGFR3, CACNB2, PEMT, SPRR2D, HEPN1, B3GNT4, ZNF385B, TNFRSF25, KIF27, RSPH10B, CLRN2, TBC1D21, POP5, ADGRB1, APOA1, CDK11B

Column: mgg30002-0261-SD1.docx-18-Gene_Symbol
Caption: Demographics and phenotypes for dystonia and control subjects are presented in Table 1 and **Table S1**
Genes (22): MFSD12, CD163, NEU2, SULT1A4, CACNG6, SMARCD1, PJA1, OR1F1, ZNF197, NOX5, RTL3, ZNF566, MUC3A, PLCB3, NAT1, SLC38A11, NDUFC2, WFDC10B, LHX4, RGPD3, C14orf180, MID1

Column: mgg30002-0261-SD1.docx-19-Gene_Symbol
Caption: Demographics and phenotypes for dystonia and control subjects are presented in Table 1 and **Table S1**
Genes (22): FCN1, ZNF70, PCDHB14, BROX, YIPF4, FAM169A, CYLC1, HSD17B3, CDK15, CCNT2, SLC44A4, KRTAP3-2, STUM, HECW1, AGR3, ELK4, OSCAR, ITM2A, KLHL41, ACTL10, RRM2, ZCCHC10

Column: mgg30002-0261-SD1.docx-20-Gene_Symbol
Caption: Demographics and phenotypes for dystonia and control subjects are presented in Table 1 and **Table S1**
Genes (9): DQX1, GLS2, GAGE12J, SLC6A13, PHF7, BRD4, ZNF436, SLC35F6, ZNF92
